Paper: PMC10663389
Source: Rummagene, which extracts columns of genes from supplementary tables. Genes are given as human symbols even where the study used another organism, and not in the table's order.

Column: v319.xml-Table_2-Protein
Genes (13): ENPP2, EPHA4, F5, FABP3, FBLN1, GFRA2, IGFBP7, LYNX1, MDH1, PGAM1, SMOC1, SPARC, VSTM2A

Column: v319.xml-Table_3-Unnamed_0
Genes (9): ALDOA, ALDOC, ENO1, GOT1, MDH1, PGAM1, PGK1, PKM, TPI1
